Paper: PMC9531132
Source: Rummagene, which extracts columns of genes from supplementary tables. Genes are given as human symbols even where the study used another organism, and not in the table's order.

Column: Table_1.docx-0-Gene
Caption: (AA) genes as the references. Detailed Single Nucleotide Polymorphism (SNP) information is provided in **Table S1**  Click here for additional data file
Genes (5): AIM2, CARD8, CASP1, IFI16, NLRP3
